Paper: PMC6204135
Gene lists read by software from the paper's tables and supplementary files (Rummagene). Names were converted to human gene symbols, whatever the organism studied; row order is not kept.

Column: 41419_2018_1081_MOESM1_ESM.docx-0-Target_gene
Caption: single cells, seeded 30,000 cells per well in a 96-well low-attachment plate (Supplementary Figure **S1**)  Supplemental Data
Genes (30): CCNE2, CCNB1, PAX2, POU5F1, CDK4, CCND2, CCNB2, LHX1, TLX3, ACTB, HOXC10, CDK1, SOX1, CCNA2, HOXC8, HOXA6, CCND1, FOXP1, VSX2, ISL1, GAPDH, GDF11, SIM1, NANOG, CDK2, SOX10, OLIG2, POU4F1, CCNE1, CDK6
